Source: Rummagene, which extracts columns of genes from supplementary tables. Genes are given as human symbols even where the study used another organism, and not in the table's order.

Genes (220): DPH5, PTPDC1, SEC16A, NUP43, ZBTB5, TTC27, ZNF573, C4orf36, CAPN5, NCAPD2, SLC16A1, GPR143, WDR5B, ZNF256, ZNF510, CCDC121, ADGRA3, RUFY2, CRY2, HDX, ZCCHC18, UTP3, UEVLD, FKBP14, WBP11, DPH6, TAF8, PGR, DTX3L, BTD, ZNF419, NUP107, SLC43A1, LAYN, TMUB2, SEMA4B, BTN3A3, NDST1, USP37, ZNF319, LRP4, ARF3, ZNF596, ALS2, ZNF26, NKRF, SALL1, ACCS, MYCT1, ZNF280B, CEP170, EXOC6B, DYRK1B, SLC25A44, PIP5KL1, MKS1, TMEM106A, SCRN3, INO80E, SLC67A1, PRDM5, LPCAT4, CEP57L1, ANKRD52, ITPR3, MFSD8, B4GALT3, RBSN, MELTF, AP4S1, IQCC, TWNK, CLASP1, C9orf85, TMEM68, SAMD4B, KANSL1L, ZNF100, DCAF4, TLCD3A, CROT, BMPR1A, ZKSCAN5, SREBF2, ZBTB39, TUT1, ZNF485, SLC33A2, HDAC9, FOCAD, INTS9, PLXNA1, TEX10, INVS, LIN54, APC, TRAM1L1, EXOSC2, ZBTB11, METTL6, CXorf38, MTERF2, KLHL26, DDX31, TMX3, VASN, B4GALT4, TXNDC15, AP4B1, TEPSIN, RAD50, CHFR, WFS1, GTPBP3, FBXO28, ZNF484, MFSD11, PSMC3IP, MYO9A, POLR3E, COL15A1, RBM43, HAUS6, TMEM168, AIRIM, GTF2H4, ZNF239, DCAF17, ACVR2A, CHEK1, RAD18, ENDOD1, ACTR5, USP22, PDPN, PRICKLE3, C19orf47, SMYD4, NPHP4, MAGT1, ZNF442, ZNF546, KATNB1, STARD4, ALG11, DOLPP1, MTA2, PAXIP1, GGH, WWC3, ANKRD46, TYW1, MBLAC2, HAT1, PXDN, ZBTB10, TRIM35, HELQ, ZBTB26, ANKMY1, TOE1, TRMT5, TBC1D22B, ZNF624, RC3H1, OGT, PPP1R21, KIRREL1, POLG2, SCML1, ZNF92, ADHFE1, PIDD1, RGS22, ALDOC, WDR36, YEATS2, PROS1, ELOVL4, MFAP1, ACSS2, VPS50, CHRNB1, FANCC, PSRC1, PRDM10, PIGN, POFUT3, SLC38A9, HHAT, ZNF594, EED, FAM168A, NXT2, C2, GBF1, ATF1, MTERF1, ZBTB24, DBT, ALDH1B1, GGA1, ERI1, SLC61A1, ZNF343, TBC1D10A, CDKL5, TUBB2A, KIAA0753, ZNF680, SNX32, RHOJ, TRAF6, HS2ST1, ANGPTL2, APOBEC3F, MON1A, PGAP4, RINT1, MINDY3
Column: 41598_2025_19633_MOESM5_ESM.xlsx-GeneID-GeneID_Turquoise_Module

Genes (530): ZNF774, ZBTB25, PGGHG, NRK, NEBL, CA12, RAD51B, NKD2, CCL4L2, PCED1B, MAP3K21, APOBEC3A, CEACAM21, LY86, CD3D, SIGLEC7, ZBBX, ZAP70, CEACAM1, CMTM8, MDFI, GOLGA8B, CFAP70, CEACAM7, TMEM72, NHSL2, ZNF628, MPND, KIR3DL1, CHCHD10, TMEM131, NLRP2, FZD5, SNRPG, MPPED2, NIPSNAP3B, KLHDC4, DDIT4L, GTF2F2, ANXA2R, KRABD3, SRD5A2, SLC33A1, BTG1, ZNF793, NAGS, SIGLEC9, USP51, RSAD2, CPE, ZNRF3, GZMH, ZNF235, MUC20, PNMA8A, SPMIP6, CXCL9, STARD8, FXYD4, FSTL3, CPT1A, HFE, HOMER2, PLD6, MS4A8, KRT16, FREM2, CIMAP3, FLVCR1, HELB, DYNC2H1, MSRA, SYTL1, ZXDC, PLEKHG4B, ZNF264, TCN2, SOCS3, ANKRD37, PTAFR, NLRP12, UBXN2B, DAB1, SYK, TNFRSF25, DENND3, EPHA2, OSCAR, SLC37A2, MGAT5, TAGAP, GPD2, CMKLR1, PDE3A, SMIM22, GCLC, IKZF2, FAM111B, CAMSAP1, ABL2, TRIB1, ZCCHC2, ODAD4, GBP5, ENTPD3, RHCG, RTP4, RASSF6, ZNF570, NANOS1, OSBP2, CXXC4, ILDR1, TMEM131L, FAM3B, ENTREP3, KLK3, ZNF467, FKBP2, ZMAT1, ELAPOR1, ZFYVE28, CLU, OSR1, CARMIL1, RNF31, WDFY3, TSNAXIP1, SYTL2, ZNF808, PDGFC, LENG9, ZNF860, WNK4, RAB38, ZBTB14, NUDT17, PTPRS, FAAH2, ENPP5, DDRGK1, SACK1H, CD151, CLXN, NTN4, CFAP69, SNCA, FAAP24, APBA1, BAALC, ZNF222, IRF5, USP48, NBPF11, ZNF778, HSPA1L, AFG2A, GNAS, RGN, AP5B1, ATRIP, ENPP3, TFRC, SRRM3, PROK2, NABP1, CIMIP2B, PARVG, ADGRL2, SMPD1, UBE4A, MPO, SAMD15, ICE1, GCAT, COBLL1, PLEC, DPYS, PSORS1C1, STAB1, IRF2BP2, ATP6V0A4, MORN5, ZNF572, DNAH14, TMEM62, LFNG, CD274, MRPS17, POMC, PPP1R15B, DTWD2, EOMES, ZNF101, SMIM13, PRX, LDHD, UGT8, PNISR, IL13RA2, NEFL, SERP2, P2RY2, CFAP221, S1PR1, ZNF551, KAZN, POU2F3, SERPINB8, DCHS1, RNF208, BAIAP2L1, SCAI, TNFSF14, PEA15, SLC13A5, CD96, SIPA1L3, NECTIN4, CIART, ASPRV1, ZNF114, OTUD7B, ARHGAP30, PLA2G4F, LGI4, CPNE7, DYNLL2, COX6B1, UBE2T, FAABTP, ZNF233, TTC22, WDR72, FAM81B, CYP4F3, PITPNC1, SLC35F5, FXYD3, RNF44, DAPK2, RRAD, ABHD18, NCAPG2, NIPAL1, EHBP1L1, TTN, SLC12A8, GPR82, SESTD1, RTN2, ARL10, MFSD6, PSTPIP1, ERBB3, SLC8B1, PSTPIP2, BATF3, FDXACB1, LYPD6B, KDM3B, AP1S3, CIITA, BICD2, PTRH1, PFKFB3, BDH1, CFAP141, ADAMTS13, SYNDIG1, RPS6KA2, B4GAT1, KLK13, SAMD3, CCDC134, ACAD10, TNFRSF10D, SAMD10, SNX18, BPIFB1, YWHAG, HES2, F13A1, TNIK, CAPNS1, ZNF836, CD180, CDH5, C3orf62, FKTN, CD86, TSPAN7, GAPT, STEAP2, AGMAT, NBPF8, KIF21B, RASL11A, TRIM55, TMEM92, CHAF1B, TRIM41, ATG4D, CDHR1, CX3CR1, DEMA1, TMEM150C, CD38, SLC35A1, FSD1, MAP3K6, TUNAR, SLA2, KLHL11, ABO, SCARF1, MPP7, SSH2, PLVAP, PCDH1, NRP2, PVRIG, CLDN5, CSNK1E, SLC46A1, CD300LF, VCAM1, IL18BP, CIMAP1B, HNMT, PTGES, SLAMF7, SCNN1G, ELMO3, EXPH5, DDIT4, CCNA2, CHD7, ETV7, GPR34, NALF2, TRAF3, FGF1, TBC1D14, CXCL8, XDH, SPRY2, CCL13, C7, CDH1, ZBTB42, DUOX1, DRC10, SH2B3, MEI1, CYS1, PLOD2, PFKFB2, TMEM87B, UQCRQ, DBNDD1, CFAP52, TIGD7, DUSP1, SERF2, INSC, CD3G, STEAP4, EZH2, SLC52A3, ANKRD22, TRIM66, LILRB5, NBEAL1, ZNF547, CD247, ZNF813, GJA4, ZNF750, SYNJ2, FMO2, ATP2B2, ANKRD29, ZC3H6, PLD4, GJB1, LRP6, DDO, NR3C2, GLYATL2, AOAH, USP30, NUDT6, ZNF454, ITGA10, LRFN5, MSR1, ATP6V1G1, IQCH, SLC12A6, SPOCK2, ZDHHC11, PSME2, CA13, EFCAB11, ACP3, NIN, CMIP, LRCH3, SLC36A1, STX19, MYOM1, PGF, CRISP2, RNF223, RSPH14, HIP1R, PRLR, CCL2, RBL1, RBM15, IFNGR2, LYSMD4, EDN1, CLN6, FPR3, ZNF664, PLA2G15, ITGAV, METTL23, MRC1, IRF1, ATP6V1E2, PABPN1, FGF9, MBLAC1, FHDC1, LAMP3, FAM221A, CNNM1, RASL10B, LAIR1, CNTD1, CD5, BMP4, TM7SF3, TMSB10, RHOV, DIRAS2, TRIM45, ATP11A, MS4A4A, TSFM, GPC4, CCDC17, C12orf75, DIO3, COL27A1, LITAF, POMZP3, THAP10, MXRA5, A2M, SCN3A, ADAMTS8, LRP11, COX18, ANKRD11, ATP2A2, QSER1, IER5, TRPV2, ZNF773, HTR2B, ERLIN2, SEMA3G, SEMA6A, MARVELD3, OFD1, PPP1R3E, MEGF9, NDUFA2, TMTC2, IL4R, NPC1, CDKN1B, BMP7, ANKHD1, SCGB1D4, PRRC2C, ZBTB37, DSG2, IL17RD, CYBB, ABCG1, RBKS, TRIB3, CEMIP, ZNF474, H2AC11, ZNF385B, ARHGEF5, TRPM6, SNED1, EVPL, HACD1, IL1B, LHX1, HAPLN3, MT1A, PCDH12, APOBEC3H, FBXO10, HPDL, PFDN2, SP140, GGT6, ADCY2, CPZ, KLRF1, TLR5, STEAP1, SYTL5, STRN3, NCOA3, PIKFYVE, SIGLEC1, ZBTB46, RARRES2, RIIAD1
Column: 41598_2025_19633_MOESM5_ESM.xlsx-GeneID-GeneID_Grey_Module

Genes (33): NEXN, ASIP, C1GALT1C1L, TLCD2, PUS1, ANXA13, PAPPA, ISY1, ABCC8, ZNF652, FILIP1L, ZDHHC14, SLC39A11, DOLK, POLR1A, CPT1C, ENPEP, ADGRL4, GBP1, LATS2, AHDC1, KCNIP3, PDGFRL, CCL8, KLHL42, COLEC11, MGA, SUSD1, CD2, SERPINE1, CNTNAP1, PCDHB16, GABARAP
Column: 41598_2025_19633_MOESM5_ESM.xlsx-GeneID-GeneID_Brown_Module

Genes (72): NGRN, MPST, CAPN2, TMEM250, KDM1A, MSTO1, TMEM64, LSM12, ADD3, SRC, ZKSCAN4, NCOA4, BOK, GGPS1, RBM14, DNAJA4, OSBPL10, STK38L, SCLY, ZFP36L2, SNX9, CEP95, HEBP1, DMAC2, LRRC20, PLEKHF2, TFDP1, ZNF816, IST1, NIPA2, DIDO1, CXXC5, SAV1, RBBP8, RFT1, PM20D2, DNAL4, PARN, NSD3, GOLPH3, AFG3L2, OPN3, CCT4, UBL3, EEF1AKMT3, MTURN, RUNDC1, MAZ, CAMKK2, TOP2B, APBA2, PRMT2, SIAH2, SH3BP4, AKR7A2, GAS2L1, DOK4, VEZF1, ATXN7L3B, LRRC8A, DAP, ZNF391, TTC3, CTDSP2, FBXL14, SCOC, DOK1, MOCS3, PEF1, GOLGA7, WDR5, ANPEP
Column: 41598_2025_19633_MOESM5_ESM.xlsx-GeneID-GeneID_Blue_Module

Genes (27): CD2, NEXN, GBP1, GABARAP, KLHL42, PAPPA, PUS1, TLCD2, SLC39A11, C1GALT1C1L, CCL8, ISY1, DOLK, COLEC11, ADGRL4, MGA, POLR1A, CNTNAP1, ABCC8, SERPINE1, ASIP, ENPEP, LATS2, KCNIP3, PCDHB16, CPT1C, ZDHHC14
Column: 41598_2025_19633_MOESM6_ESM.xlsx-Brown-Unnamed_6

Paper: PMC12518540
